Paper: PMC12642662
Source: Rummagene, which extracts columns of genes from supplementary tables. Genes are given as human symbols even where the study used another organism, and not in the table's order.

Column: media-1.xlsx-S2-Unnamed_1
Genes (79): ACTA2 AIF1 APOE AQP9 C5AR1 CADM2 CAV1 CAVIN2 CBLB CCL3 CCN2 CD163 CD3D CD3E CD3G CD52 CD7 CD8A CDH19 CDH6 CLDN5 COL1A1 COL1A2 COL3A1 COXFA4L2 CSF1R CST7 CTSS CTSW DCN EDN1 ESAM F3 FCN1 FGFBP2 FLT1 FN1 FTH1 FXYD1 G0S2 GNLY GZMB HOPX IL1B IL7R IRAG1 KLRF1 LGI4 LUM LYN LYZ MAL MCAM MPZ MS4A6A MYO1B NAMPT NCF2 NCOR2 NOTCH3 PLAUR PLP1 PLVAP PMP2 PMP22 PRF1 PTPRM RGS5 RUNX3 S100B SLPI SPARCL1 SPP1 TINAGL1 TM4SF1 TPM2 TYROBP VWF XCL2

Column: media-1.xlsx-S4-Table_S4_Gene_list_for_scoring
Genes (144): ADARB1 AHCYL2 AKAP6 AKT3 ALDH1A2 ANKRD13C ANKS1B ANTXR2 AP1S3 C2CD3 CDC42BPA CDH2 CERS6 CHIC2 CHN1 CMC1 CMSS1 CNKSR2 COL12A1 COL24A1 COL5A2 CRMP1 CSNK1G3 CSTF3 CUBN DAAM1 DCAF10 DGKI DIAPH2 DLG1 DLG2 DNAAF11 DNAJB14 DNAJC1 DNAJC6 DNM3 EED ELP4 EPHA3 EPHB1 ERBIN FAM151B FAM184A FBXL2 FBXL4 FBXL5 FBXO22 FER FGF2 FHOD3 FRMD5 FRS2 FSD1L FYN GALK2 GALNT18 GDAP1 GLIS3 GPATCH2 GPHN GRB14 HERC4 HYCC1 IL1RAP INTU ITGA1 ITGB3BP KLHL13 LANCL2 LIMCH1 LPAR1 LYST MAGI2 MAOB MAP2 MAP2K4 MAP3K20 MAPK10 MINDY3 MPDZ MRPL1 NAV3 NBAS NBEAL1 NCKAP1 NEBL NEK11 NIPAL2 NPAS3 NRG1 OLA1 P3H2 PCDH9 PDE5A PGAP1 PLSCR4 PPME1 PPP2R2A PREP PROS1 PSPC1 PTPN12 RANBP17 RAP1GDS1 RGS7 RHOBTB3 ROR1 SAMD12 SCFD1 SH3D19 SIPA1L1 SLC13A3 SLC35D4 SLC35F5 SLIT2 SMYD3 SOS1 SPAG16 SUPT3H TANC1 TBC1D32 TBCK TC2N TMEM168 TMEM260 TMEM267 TMTC2 TSPAN5 UBE3A UBR1 ULK4 USP45 USP53 VPS13A VPS13B WDFY3 WDR70 WWP1 ZC3H12C ZDHHC20 ZDHHC21 ZNF138 ZNF248 ZNF75D

Column: media-1.xlsx-S4-Unnamed_1
Genes (502): A1BG A2M A4GALT AAAS AACS AADAT AAGAB AAK1 AAMDC AAMP AAR2 AARS1 AARS2 AARSD1 AASDH AASDHPPT AASS ABAT ABCA1 ABCA13 ABCA2 ABCA3 ABCA4 ABCA5 ABCA6 ABCA7 ABCA8 ABCB1 ABCB10 ABCB6 ABCB7 ABCB8 ABCB9 ABCC1 ABCC10 ABCC3 ABCC4 ABCC5 ABCD1 ABCD3 ABCD4 ABCE1 ABCF1 ABCF2 ABCF3 ABCG1 ABHD10 ABHD11 ABHD12 ABHD13 ABHD14A ABHD14A-ACY1 ABHD14B ABHD15 ABHD16A ABHD17A ABHD17C ABHD18 ABHD2 ABHD3 ABHD4 ABHD5 ABHD6 ABHD8 ABI1 ABI2 ABI3 ABI3BP ABL1 ABL2 ABLIM1 ABLIM2 ABLIM3 ABR ABRACL ABRAXAS1 ABRAXAS2 ABT1 ABTB2 ACAA1 ACAA2 ACACB ACAD10 ACAD11 ACAD8 ACAD9 ACADM ACADS ACADSB ACADVL ACAP1 ACAP2 ACAP3 ACAT1 ACAT2 ACBD3 ACBD4 ACBD5 ACBD6 ACE ACER3 ACIN1 ACKR1 ACLY ACO1 ACO2 ACOT1 ACOT13 ACOT2 ACOT4 ACOT7 ACOT8 ACOT9 ACOX1 ACOX2 ACOX3 ACP1 ACP2 ACP3 ACP6 ACSF2 ACSF3 ACSL1 ACSL3 ACSL4 ACSL5 ACSS2 ACSS3 ACTA1 ACTA2 ACTB ACTBL2 ACTG1 ACTG2 ACTL10 ACTL6A ACTN1 ACTN4 ACTR10 ACTR1A ACTR1B ACTR2 ACTR3 ACTR5 ACTR8 ACTRT3 ACVR1 ACVR1B ACVR2A ACY1 ACYP1 ACYP2 ADA ADA2 ADAM10 ADAM15 ADAM19 ADAM33 ADAM8 ADAM9 ADAMTS10 ADAMTS12 ADAMTS15 ADAMTS2 ADAMTS3 ADAMTS4 ADAMTS5 ADAMTS9 ADAMTSL1 ADAMTSL4 ADAP2 ADAR ADARB1 ADAT1 ADAT2 ADCK5 ADCY1 ADCY3 ADCY6 ADCY7 ADCY9 ADGRA2 ADGRA3 ADGRB2 ADGRE2 ADGRE5 ADGRF5 ADGRG1 ADGRG6 ADGRL1 ADGRL2 ADI1 ADIPOR1 ADM ADM2 ADNP ADORA2B ADPGK ADPRHL1 ADRA1B ADRA2C ADRB2 ADRM1 ADSS2 ADTRP AEN AFAP1L1 AFAP1L2 AFDN AFF1 AFF3 AFF4 AFG3L2 AFTPH AGA AGAP1 AGBL3 AGBL5 AGER AGFG1 AGFG2 AGGF1 AGK AGL AGMAT AGO1 AGO2 AGO3 AGO4 AGPAT4 AGPS AGTR1 AHCTF1 AHDC1 AHNAK AHR AHRR AIDA AIP AJAP1 AK1 AK2 AK3 AK5 AK6 AK8 AK9 AKAP1 AKAP10 AKAP11 AKAP12 AKAP13 AKAP17A AKAP6 AKAP7 AKAP8 AKAP8L AKAP9 AKNA AKR1C1 AKR1C2 AKR7A2 AKT1S1 AKTIP ALAS1 ALDH1L2 ALDH3A2 ALDH4A1 ALDH5A1 ALDH6A1 ALDOC ALG11 ALG12 ALG13 ALG3 ALG5 ALG8 ALKBH2 ALKBH4 ALKBH5 ALKBH6 ALKBH8 ALMS1 ALOX15B ALOX5AP ALPK2 ALS2 ALYREF AMDHD2 AMER1 AMIGO2 AMOTL1 AMPD2 AMPD3 AMT ANAPC1 ANAPC11 ANAPC16 ANAPC2 ANG ANGEL1 ANGEL2 ANGPT2 ANK3 ANKAR ANKDD1A ANKEF1 ANKFY1 ANKH ANKHD1-EIF4EBP3 ANKIB1 ANKRA2 ANKRD1 ANKRD10 ANKRD11 ANKRD13A ANKRD13C ANKRD17 ANKRD27 ANKRD36B ANKRD36C ANKRD39 ANKS6 ANKZF1 ANLN ANO1 ANO7 ANO8 ANP32A ANP32E ANTXR1 ANXA1 ANXA2R ANXA5 ANXA7 AP1B1 AP1S1 AP1S3 AP2A1 AP2M1 AP3S1 AP3S2 AP4E1 AP4S1 AP5Z1 APBA1 APBB1 APC APH1B APLN APOBEC3C APOBEC3G APOD APOL2 APOO APPBP2 APPL2 AQP11 ARCN1 ARF1 ARF5 ARF6 ARFGEF1 ARFIP1 ARFIP2 ARFRP1 ARGLU1 ARHGAP11A ARHGAP12 ARHGAP17 ARHGAP22 ARHGAP28 ARHGAP29 ARHGAP31 ARHGAP35 ARHGAP39 ARHGAP45 ARHGAP6 ARHGAP8 ARHGEF10 ARHGEF11 ARHGEF12 ARHGEF17 ARHGEF18 ARHGEF2 ARHGEF25 ARHGEF40 ARIH2 ARL14EP ARL2 ARL3 ARL4A ARL6IP1 ARL8A ARMCX3 ARMCX4 ARNT ARPC1A ARPC1B ARPC4 ASAP1 ASAP3 ASB6 ASCC1 ASL ASPM ASTE1 ATAD2 ATF1 ATF3 ATG16L1 ATG16L2 ATG2B ATG4A ATG9A ATL1 ATN1 ATP13A3 ATP1A1 ATP5F1A ATP5F1B ATP5PD ATP5PO ATP6V1A ATP6V1B2 ATP6V1G1 ATP8B3 ATXN1 ATXN3 AURKAIP1 AURKB AXIN1 AXIN2 B3GALNT2 B3GAT3 B4GAT1 B9D1 B9D2 BAG3 BAMBI BAZ2B BBIP1 BCAP29 BCAS2 BCL9 BCOR BEND7 BEX3 BGN BHLHE41 BIRC2 BLOC1S5 BMAL1 BMF BMS1 BOD1 BOLA2-SMG1P6 BOLA3 BORA BORCS5 BPNT1 BRAF BRCA1 BRD2 BTBD2 BTN2A1 BUD13 BUD31 C11orf24 C12orf75 C12orf76 C1QTNF5 C1orf74 C22orf39 CAMLG CAMTA1 CAPZA2 CCDC137 CCDC149 CCDC25 CCDC40 CCDC68 CCDC80 CCDC93 CD74 CDH11 CDK5 CEP152 CFAP410 CFAP96 CFP CLMB COA4 COL2A1 FMC1-LUC7L2 MAPDA MISO1 NKAPD1 NOPCHAP1 PALM2AKAP2 PRXL2C TCIM

Column: media-1.xlsx-S4-Unnamed_2
Genes (527): KRABD5 POLR1H PTGR3 SUGP2 TAOK2 TASP1 TCEANC TERF2 TIMM10B TMEFF2 TMEM120B TMEM144 TMEM161A TMEM17 TMEM203 TMEM256 TMEM35A TMEM54 TMEM9 TMTC1 TNFSF4 TNKS TNRC6A TOE1 TOP2B TOPORS TOR4A TP53RK TPST1 TRABD2A TRAF5 TRAFD1 TRAPPC1 TRAPPC3 TRIM11 TRIM21 TRIM24 TRIM65 TRIM68 TRIOBP TRIP11 TRMU TSC22D2 TSC22D3 TSEN15 TSLIG1 TSLP TSN TSPAN3 TSPAN4 TTC14 TTC23 TTC8 TTC9 TTI1 TTI2 TTL TTLL3 TUBA1A TUBD1 TUBG1 TUBGCP2 TWIST2 TXNL4A TXNRD2 TXNRD3 TYRO3 TYW1 TYW3 UACA UBAP1 UBE2B UBE2I UBL7 UBLCP1 UBR4 UBR5 UBXN11 UBXN6 UCHL3 UCK2 UCP2 UEVLD UFC1 UFSP1 UGDH UHMK1 UIMC1 UMAD1 UNC13D UQCRFS1 UQCRHL URM1 UROD USP1 USP19 USP28 USP30 USP37 USP38 USP45 USP51 USPL1 UTP11 UTP15 UVSSA UXT VAMP3 VAMP7 VARS2 VAV2 VCAN VEGFA VILL VIPAS39 VMAC VPS11 VPS28 VPS52 VPS9D1 VRK1 VSNL1 VSTM2L VTI1A WAPL WARS1 WARS2 WASHC1 WASHC5 WASL WBP1 WDFY3 WDR12 WDR31 WDR35 WDR37 WDR45 WDR48 WDR5 WDR62 WDR70 WDR75 WDR83OS WFS1 WIPF2 WNK4 WNT3 WNT5A WNT7B WRAP73 WRN XAB2 XAF1 XDH XPNPEP3 XPO1 XPO6 XRCC2 XRN2 XRRA1 XXYLT1 XYLT2 YARS1 YDJC YEATS2 YEATS4 YIF1B YIPF6 YPEL3 YTHDC2 YWHAE YWHAQ ZBED4 ZBED5 ZBTB14 ZBTB16 ZBTB21 ZBTB35 ZBTB37 ZBTB39 ZBTB4 ZBTB40 ZBTB42 ZBTB43 ZBTB47 ZBTB49 ZBTB6 ZBTB7A ZBTB9 ZC3H13 ZC3H3 ZC3H7A ZC3H8 ZC3HAV1 ZC3HAV1L ZC3HC1 ZC4H2 ZCCHC24 ZCRB1 ZDHHC17 ZDHHC2 ZDHHC20 ZDHHC5 ZDHHC6 ZEB1 ZEB2 ZER1 ZFAND2A ZFAND4 ZFHX4 ZFP36 ZFP36L1 ZFP41 ZFP69 ZFP91 ZFPL1 ZFPM1 ZFPM2 ZFR ZFYVE21 ZFYVE26 ZHX1 ZHX1-C8orf76 ZHX2 ZHX3 ZIK1 ZKSCAN4 ZMAT5 ZMYM2 ZMYM6 ZMYND11 ZNF107 ZNF117 ZNF12 ZNF124 ZNF132 ZNF133 ZNF135 ZNF138 ZNF14 ZNF140 ZNF143 ZNF146 ZNF160 ZNF169 ZNF175 ZNF177 ZNF180 ZNF184 ZNF195 ZNF197 ZNF20 ZNF205 ZNF211 ZNF212 ZNF213 ZNF223 ZNF225 ZNF250 ZNF253 ZNF264 ZNF267 ZNF273 ZNF274 ZNF28 ZNF280D ZNF283 ZNF284 ZNF285 ZNF292 ZNF296 ZNF3 ZNF302 ZNF304 ZNF316 ZNF317 ZNF318 ZNF32 ZNF320 ZNF331 ZNF337 ZNF33A ZNF34 ZNF341 ZNF346 ZNF347 ZNF354B ZNF362 ZNF382 ZNF385A ZNF385D ZNF394 ZNF397 ZNF398 ZNF404 ZNF410 ZNF414 ZNF415 ZNF417 ZNF425 ZNF426 ZNF428 ZNF429 ZNF430 ZNF432 ZNF433 ZNF438 ZNF439 ZNF441 ZNF442 ZNF445 ZNF449 ZNF451 ZNF461 ZNF462 ZNF468 ZNF469 ZNF473 ZNF484 ZNF491 ZNF496 ZNF500 ZNF502 ZNF503 ZNF511 ZNF512B ZNF513 ZNF514 ZNF525 ZNF527 ZNF530 ZNF532 ZNF543 ZNF544 ZNF546 ZNF547 ZNF549 ZNF550 ZNF554 ZNF557 ZNF558 ZNF559 ZNF561 ZNF562 ZNF563 ZNF565 ZNF567 ZNF568 ZNF569 ZNF571 ZNF574 ZNF575 ZNF578 ZNF579 ZNF581 ZNF582 ZNF583 ZNF584 ZNF585A ZNF585B ZNF586 ZNF592 ZNF593 ZNF594 ZNF596 ZNF598 ZNF599 ZNF600 ZNF605 ZNF607 ZNF609 ZNF611 ZNF616 ZNF618 ZNF619 ZNF621 ZNF623 ZNF625 ZNF626 ZNF627 ZNF629 ZNF638 ZNF639 ZNF641 ZNF646 ZNF649 ZNF655 ZNF664 ZNF665 ZNF667 ZNF669 ZNF671 ZNF674 ZNF675 ZNF677 ZNF678 ZNF680 ZNF681 ZNF682 ZNF687 ZNF688 ZNF689 ZNF69 ZNF691 ZNF692 ZNF695 ZNF697 ZNF7 ZNF700 ZNF701 ZNF706 ZNF707 ZNF708 ZNF71 ZNF710 ZNF713 ZNF718 ZNF721 ZNF726 ZNF730 ZNF737 ZNF74 ZNF740 ZNF746 ZNF747 ZNF749 ZNF75A ZNF75D ZNF76 ZNF761 ZNF764 ZNF765 ZNF768 ZNF77 ZNF771 ZNF772 ZNF773 ZNF774 ZNF775 ZNF776 ZNF778 ZNF780A ZNF780B ZNF782 ZNF783 ZNF784 ZNF785 ZNF786 ZNF787 ZNF789 ZNF79 ZNF792 ZNF799 ZNF800 ZNF804A ZNF805 ZNF808 ZNF813 ZNF814 ZNF816 ZNF816-ZNF321P ZNF821 ZNF823 ZNF827 ZNF829 ZNF83 ZNF830 ZNF836 ZNF839 ZNF841 ZNF845 ZNF85 ZNF850 ZNF853 ZNF862 ZNF865 ZNF880 ZNF883 ZNF891 ZNF90 ZNF91 ZNF92 ZNF93 ZNFX1 ZNHIT1 ZNHIT2 ZNHIT6 ZNRF1 ZNRF2 ZNRF3 ZPR1 ZRANB1 ZRANB2 ZRANB3 ZSCAN12 ZSCAN16 ZSCAN18 ZSCAN2 ZSCAN20 ZSCAN21 ZSCAN22 ZSCAN25 ZSCAN26 ZSCAN29 ZSCAN30 ZSCAN32 ZSCAN5A ZSCAN9 ZSWIM1 ZSWIM3 ZSWIM4 ZSWIM5 ZSWIM6 ZSWIM7 ZSWIM8 ZUP1 ZW10 ZWILCH ZWINT ZXDA ZXDB ZXDC ZYG11A ZYG11B ZYX ZZEF1 ZZZ3

Column: media-1.xlsx-S4-Unnamed_3
Genes (967): A4GALT ABCA1 ABCA10 ABCA5 ABCA6 ABCA8 ABCA9 ABCB11 ABCC1 ABCD1 ABCG4 ABTB1 ABTB2 ACACB ACAN ACOT11 ACRBP ACSM3 ACTA2 ACTG2 ADAM33 ADAMTS10 ADAMTS13 ADAMTS15 ADAMTS7 ADAMTS8 ADAMTSL3 ADCY5 ADGRA2 ADH1B ADIRF ADSS1 AEBP1 AGAP2 AGPAT4 AGT AHCYL2 AIF1L AKAP13 AKAP6 AKR1C1 AKR1C3 ALDH1A3 ALDH1L2 ALDH2 ALDH3A2 ALDH4A1 ALPK1 AMT ANG ANGPTL1 ANGPTL2 ANKH ANKRD10 ANKRD13B ANKRD44 ANKS1B APCDD1L APLF APLP1 APOC1 APOE APOL1 ARHGAP20 ARHGAP26 ARHGAP28 ARHGAP32 ARHGEF25 ARHGEF37 ARL13A ARRB1 ARRDC2 ARRDC4 ARSB ARSG AS3MT ASAP3 ASB5 ASNS ASPN ASPRV1 ASS1 ASTN1 ATP9A ATXN1 AVEN AVIL B2M B3GALNT1 BACE2 BANK1 BAZ2B BBOF1 BBS1 BCL2L11 BCL3 BCL6 BCORL1 BDKRB2 BEGAIN BEND6 BEX4 BFSP1 BKGD BLTP1 BOC BPI BRD8 BRSK2 BST1 BTBD8 BTC BTN3A1 BTN3A2 BTN3A3 C11orf96 C14orf132 C15orf62 C1QL1 C1QTNF1 C1QTNF5 C1QTNF6 C1R C1RL C1S C1orf54 C2 C2CD2 C2orf72 C4B C5 C5AR1 C5orf46 CABLES1 CACNA1H CACNA2D3 CACNG4 CALCOCO1 CALCRL CALHM5 CALML6 CAND2 CARD8 CARF CASP9 CASZ1 CBS CBX7 CCDC149 CCDC159 CCDC191 CCDC28A CCDC3 CCDC30 CCDC92 CCND2 CCNG2 CCPG1 CD101 CD14 CD58 CD74 CDC50B CDCP1 CDH2 CDK19 CDK20 CDO1 CDS1 CEBPD CELSR2 CEMIP CEND1 CEP112 CEP68 CFAP20DC CFAP44 CFAP70 CFAP96 CFH CGN CGREF1 CHD5 CIB2 CLSTN3 CLU CLYBL CMKLR1 CNR1 CNTNAP3 COCH COL14A1 COL18A1 COL1A2 COL21A1 COL24A1 COL4A3 COL4A4 COL5A1 COL6A1 COL6A2 COL7A1 COL9A3 COLQ COQ8A CORO2B CPAMD8 CPM CPQ CPT1A CPZ CREBRF CRIP1 CSAD CSAG1 CSF1 CSF1R CSGALNACT1 CSRP2 CSTA CTSF CTSO CUBN CXCL12 CXCL16 CYB5R2 CYP1B1 CYP27B1 CYP27C1 CYP4V2 CYTH2 CYTIP CYYR1 DAB2IP DACT1 DCN DDO DENND2D DEPTOR DGAT2 DGKD DGLUCY DHRS9 DIPK1A DIRAS1 DISP1 DISP2 DIXDC1 DLX2 DMGDH DMRTA1 DNAI4 DNAJC12 DNM3 DNMT3A DPY19L1 DPYSL3 DSP DSTN DUOX2 E2F5 ECM2 EEIG1 EFCAB13 EFNA1 EFNB1 EFNB3 EGFL8 EGR3 EIF4EBP3 ELANE ELF2 EMC10 EML6 ENTREP1 EPB41L5 EPHA5 EPHA7 EPHX1 ERBB4 ERCC6 ERFE ERRFI1 EXPH5 EYA2 FAM110B FAM117B FAM124A FAM229A FAM229B FAM241A FAM8A1 FAT3 FAXDC2 FBLIM1 FBLN1 FBLN2 FBXL16 FBXO16 FBXO27 FBXO32 FBXO41 FCGRT FEZ1 FGD6 FGF11 FGFR2 FGFR3 FHDC1 FKBP9 FLRT3 FMO3 FMO4 FMO5 FN1 FOXO1 FOXO4 FOXO6 FRMPD1 FRY FSCN2 FSD1 FSTL5 FYCO1 FZD6 FZD8 GAA GABARAPL1 GABRB3 GAL3ST4 GAP43 GAREM1 GAS1 GASK1B GBP2 GCHFR GCLC GCNT1 GDA GDPD5 GFPT2 GJA3 GLDN GLI1 GLIPR2 GLIS2 GLS2 GLT8D2 GLUL GMNC GNA13 GNA14 GOLGA8A GOLGA8B GPC2 GPC6 GPLD1 GPM6A GPR158 GPR78 GPRC5C GPRIN2 GRAMD2B GRB14 GREM2 GRIK1 GRTP1 GSDMB GSE1 GSN GSTM4 GUCY1A1 GUCY1B1 GULP1 GYPC HBP1 HECA HECTD4 HERC6 HEY1 HEY2 HFE HGF HHIPL1 HHIPL2 HLA-A HLA-B HLA-C HLA-F HLA-G HMCN1 HR HSF4 HSPB7 ID1 ID2 ID4 IER5L IFFO2 IFI27 IFI44 IFI6 IFIH1 IFITM1 IFITM3 IFNE IFNGR1 IFT140 IFT74 IGF2BP1 IGFBP5 IGSF3 IGSF9B IL15RA IL18BP IL1R1 IL21R IMPA2 INSR INSYN1 IQCN IRAG2 IRF2BPL ISG20 ISLR ISYNA1 ITGA1 ITGA11 ITGA5 ITGAV ITIH5 ITM2B ITPKB ITPR1 JAK3 JAM2 JAM3 JHY JMY KANK2 KANSL1L KATNAL2 KBTBD11 KCNAB2 KCNIP2 KCNT2 KCTD12 KCTD19 KDM3A KDM5B KDM7A KIAA1755 KIF13B KIZ KLC4 KLF10 KLF11 KLF3 KLF9 KLHDC2 KLHL24 KLHL3 KRABD3 KRT18 KSR1 KY LACC1 LAG3 LAMA2 LAMA4 LAMA5 LAMC1 LDB3 LGALS3 LGALS9 LHFPL2 LINGO2 LITAF LMO2 LMOD1 LOXL4 LRP11 LRRC17 LRRC37A3 LRRC49 LRRC56 LRRC75B LRRK1 LRRK2 LSAMP LTBP1 LTBP2 LTBP3 LTBP4 LURAP1 LUZP2 LXN LYNX1 LYPD8 MACROH2A2 MAF MAFB MAGEA12 MAGEA3 MAGI1 MAML3 MAN1C1 MAP10 MAP3K8 MAP6 MAP9 MAPRE3 MCAM MCC MEF2C MEGF8 MEGF9 MFAP2 MFAP4 MFGE8 MFRP MGP MIB2 MIPOL1 MKNK2 MLH3 MMP24 MRAP2 MRAS MRNIP MSC MTNR1B MUC1 MUC20 MUC5AC MX1 MXI1 MYH11 MYL9 MYLIP MYO15B MYO5C MYO9A MYOM1 N4BP2L1 N4BP2L2 NAA11 NAB1 NAPEPLD NBL1 NCAM2 NCOA7 NDRG1 NDRG2 NEK10 NEO1 NFE2L2 NGEF NHSL2 NINL NIPAL2 NLGN1 NNMT NPL NPNT NPTXR NR6A1 NRARP NSMF NXF3 NXPH3 OLFML2A OLFML3 OSGIN2 OSR2 OVCH2 PAGE2 PALM PAN2 PAPPA2 PARP11 PATJ PAX9 PBX1 PBXIP1 PCDH7 PCDHA1 PCDHA10 PCDHA11 PCDHA12 PCDHA13 PCDHA2 PCDHA3 PCDHA4 PCDHA5 PCDHA6 PCDHA7 PCDHA8 PCDHA9 PCDHAC1 PCDHAC2 PCDHB10 PCDHB11 PCDHB12 PCDHB13 PCDHB14 PCDHB16 PCDHB5 PCDHB6 PCDHB8 PCDHB9 PCMTD1 PCMTD2 PCNX2 PCSK1N PDE4DIP PDE5A PDGFD PDIA5 PDK2 PDK3 PDLIM3 PELI2 PENK PEX11G PFKFB4 PHF21A PHGDH PI16 PIK3C2B PIK3IP1 PINLYP PITPNM3 PKD1 PKDCC PLA2G4C PLA2G6 PLA2R1 PLAAT4 PLAG1 PLAT PLCE1 PLCL1 PLD3 PLEKHA7 PLEKHH1 PLEKHO2 PLIN2 PLPPR4 PLTP PLXNA4 PMEPA1 PNPLA7 PNRC1 POPDC1 POSTN POU6F1 POU6F2 PPARGC1A PPFIBP2 PPIC PPM1E PPP1R14A PPP1R1B PPP1R3C PPP1R9A PPP3CA PRDM6 PRMT2IP PRRT2 PRRX2 PRSS27 PRSS53 PRTFDC1 PSD4 PSMB9 PTGFRN PTGIS PTHLH PTPN13 PTPN4 PTPRE PTPRS PTPRU PXK PYCR1 QRICH2 RAB31 RAB39B RAB5B RABL2A RALGAPA2 RALGDS RALGPS1 RAMP1 RARRES1 RASGRP1 RASGRP2 RASL10B RASL11A RASSF3 RASSF9 RB1CC1 RBL2 RCN3 RDH10 RDH13 REC8 RFX3 RGS11 RGS9 RHOU RIMS3 RIPK4 RNASE4 RNF103 RNF130 RNF17 RNF207 RNF44 ROR2 RORA RPS6KA5 RSPO2 RSRP1 RTL6 RTL8B SALL4 SAMD11 SAMD14 SAMD9 SAT1 SBK1 SCIN SCN1B SCN2A SCN5A SCUBE3 SDHAF3 SDK2 SEC14L2 SELENBP1 SEMA4B SESN3 SGPL1 SH2B2 SH3BGRL SH3BGRL2 SH3PXD2A SH3YL1 SHC4 SHF SHISA4 SHISAL1 SIAE SIMC1 SIPA1L1 SIPA1L2 SLC14A1 SLC16A14 SLC16A9 SLC18B1 SLC1A1 SLC25A27 SLC26A1 SLC26A2 SLC26A6 SLC27A3 SLC38A2 SLC40A1 SLC43A1 SLC43A2 SLC45A1 SLC46A3 SLC47A2 SLC49A3 SLC6A8 SLC6A9 SLC9A9 SLCO2A1 SLFN13 SLFN5 SLIT3 SLITRK3 SMAD7 SMAD9 SMARCD3 SMIM10 SMIM14 SMOC1 SNAI1 SNAP91 SNED1 SNX25 SNX29 SOD3 SORCS2 SOX18 SOX4 SOX9 SPATA6L SPINT2 SPOCK3 SPSB1 SPSB4 SSBP2 SSC5D SSPN SSX1 ST6GAL1 ST6GALNAC2 STAC2 STAG3 STARD10 STAT3 STK33 STK38 STK38L STMN3 STON1 STON1-GTF2A1L STRA6 SULF1 SULF2 SUSD6 SWT1 SYNDIG1 SYNJ1 SYNPO2 SYP SYT12 SYT16 SYTL5 TAGLN TAS2R5 TBX19 TCAP TCEA2 TCEA3 TCF7 TCP11L2 TEF TENT5C TESK2 TFEB TGFB3 TGFBI TGIF1 THBS2 THNSL1 THNSL2 THSD7B THY1 TLE2 TMEM117 TMEM132A TMEM140 TMEM158 TMEM200A TMEM26 TMEM59L TMEM8B TMOD1 TMT1A TMTC2 TMTC4 TNIK TNNC1 TP53I11 TPBGL TPD52L1 TPM2 TRAF5 TRANK1 TRAPPC6A TRIM47 TRIM62 TRIM69 TRMT44 TRPC3 TSNARE1 TSPAN12 TSPAN2 TSPYL2 TTC21A TTLL1 TTLL3 TUBA8 TUBE1 TUSC1 TXNDC16 TXNIP UBAP1L UBE2H UBXN2B UCN2 UHRF2 ULBP1 ULK1 UNC13D UNC5B UNC5C USP2 USP28 USP44 VAMP8 VGLL4 VIPR1 VPS13A VPS13B VPS13C WARS1 WDR19 WDR27 WDR31 WDSUB1 WDTC1 WNK3 WNT10B WNT9A WWTR1 XPOT XYLT1 YPEL1 YPEL3 YPEL4 ZBTB46 ZBTB5 ZC2HC1C ZCCHC14 ZCCHC24 ZCWPW1 ZDHHC15 ZFP3 ZFP69 ZIC5 ZMYND15 ZNF117 ZNF239 ZNF334 ZNF347 ZNF354C ZNF395 ZNF415 ZNF418 ZNF423 ZNF439 ZNF518B ZNF528 ZNF540 ZNF600 ZNF626 ZNF664 ZNF665 ZNF667 ZNF669 ZNF677 ZNF704 ZNF713 ZNF772 ZNF793 ZNF844 ZNF853 ZNF862 ZNF879 ZP3 ZSCAN31

Column: media-1.xlsx-S4-Unnamed_4
Genes (697): ABCC4 ABCC9 ABHD11 ABHD12 ABI3BP ABL2 ABLIM1 ACKR1 ACSL4 ADAMTS1 ADAMTS16 ADAMTSL1 ADCY2 ADGRG6 ADK ADM ADRA1B ADRA2A ADRB1 AEN AK4 ALPK2 ALS2CL AMOTL2 ANKFN1 ANKRD1 ANKRD18A ANKRD18B ANKRD30B ANXA8L1 AOX1 AP1M2 AP1S3 APH1B APLN ARAP2 ARFGEF3 ARHGEF19 ARHGEF28 ARL4C ASPNAT ATP11C ATP6V0A4 ATP8B1 ATRNL1 B4GALNT4 B4GALT6 BAG3 BAIAP2L1 BAX BCL7A BDH1 BEND3 BEND7 BEX3 BID BMP2K BMP4 BRI3BP BRIX1 BYSL C12orf56 C14orf39 C1GALT1 C1QL4 C1orf21 CA12 CACHD1 CACNA1A CADM1 CADM3 CBX2 CCBE1 CCDC102B CCDC137 CCDC86 CCN1 CCND1 CCNE1 CCNE2 CCNJL CCNO CCNYL1 CD163L1 CD274 CD34 CD68 CD9 CDCA7 CDCA7L CDH10 CDH13 CDH24 CDH4 CDHR3 CDK15 CDKL1 CDKL2 CDKN1A CEMIP2 CENPV CERCAM CFAP20 CFAP251 CGB7 CGB8 CGNL1 CHAC2 CHAF1B CHIC2 CHML CHMP4C CHRNA5 CHST15 CHST6 CITED2 CLCN4 CLDN11 CLMN CLN6 CLSTN2 CLTB CLUH CNN3 CNNM1 COL13A1 CORO1C CPA3 CPA4 CPE CPED1 CREB3L1 CRHBP CRIM1 CRY1 CTH CTNNAL1 CTSC CYBA CYFIP2 CYRIA CYSTM1 DAAM2 DAW1 DCBLD1 DCBLD2 DDAH1 DDB2 DDX47 DENND2A DHCR24 DHRS13 DKK1 DKK3 DLC1 DNAI3 DNAJA4 DNAJC11 DNAJC6 DNALI1 DNER DOK1 DPF3 DPY19L2 DSEL DTX2 DUSP14 DUSP23 DUSP4 DUSP5 DYSF EBF2 EBP EDN1 EFEMP1 EFNA5 EFNB2 ELAPOR1 ELK3 ELOVL6 ELOVL7 EMB ENO2 ENOX1 EPAS1 EPB41L4B EPHA2 EPHA4 EPHB1 EPHB2 ERBIN ERICH5 ETNK2 ETS1 ETV4 EVA1A EXOSC2 EXOSC9 EZR F2R F2RL2 F3 FAM107A FAM111B FAM133A FAM171A1 FAM184A FAM241B FAM24B FAM3C FARSB FAS FBLN7 FERMT1 FGB FGF1 FGF5 FGG FHIP1A FJX1 FKBP4 FMN1 FMNL1 FRMD3 FRMD4B FRMD5 FRMD6 FRMPD3 FST FTSJ1 FXYD5 FZD4 FZD5 GABRB1 GADD45A GADD45B GALE GALM GALNT7 GATA2 GATAD2A GBX2 GCNT2 GDF6 GEMIN4 GFRA1 GJC1 GLCE GLI3 GLRB GLYATL2 GPR176 GPR3 GPR39 GPR85 GPRC5A GPSM3 GRPR GSDME GSTO1 GSTO2 GSTT2 GTPBP4 GXYLT1 GYG1 H2BC12 HAPLN1 HBEGF HDAC9 HEXB HHIP HIC1 HK1 HKDC1 HLX HMGA1 HMGA2 HRK HS3ST5 HSBP1L1 HSPE1 HTR7 IGF2BP2 IL12A IL17RE IL7R IMP3 INA INAVA INKA2 INPP4B INSYN2B IPO4 IQCJ-SCHIP1 IRS1 ITGA6 JCAD JUN JUP KATNAL1 KCNIP1 KCNJ2 KCTD20 KHDRBS3 KIAA1549L KIF17 KIF5C KIRREL3 KIT KRT17 KRT33B KRT34 KRTAP2-3 KRTAP4-8 LACTB LAMA1 LAMC2 LAMTOR1 LATS2 LBX2 LETM2 LHX9 LONRF3 LOXL2 LPAR1 LPCAT2 LRATD2 LRP8 LRRC7 LRRC71 LRRC8C LY6K LYAR LZTS1 MAGEC1 MAGEH1 MAMLD1 MAMSTR MAP2K3 MAP3K21 MAST4 MATN2 MCM2 MCM3 MCM6 MCM7 MCTP1 MDM2 MEIS2 MFAP3L MGAM MICA MITF MLPH MMP1 MMP10 MMP15 MMP2 MOK MPDU1 MPP1 MPP3 MPP4 MRPS6 MRTO4 MS4A12 MSH2 MSLN MTCL3 MYBBP1A MYLK MYO10 MYO1D MYO5B MYO7B MYRF NABP1 NALCN NCEH1 NDUFAF8 NEDD4 NEDD4L NEDD9 NEK7 NES NFATC4 NHS NID2 NIN NIPAL3 NLK NLRP1 NLRP10 NMT2 NMU NOC3L NOCT NOG NOL6 NOP16 NOP56 NOSIP NR2F2 NREP NRG1 NRIP3 NRP1 NSMCE3 NT5C3B NTF4 NUAK2 NUDCD1 OAF OCLN ODAD2 OPN3 OR2W3 OSBPL10 OSBPL3 OTOGL P2RX7 PA2G4 PABPC5 PAG1 PAGE5 PAICS PALD1 PALM2AKAP2 PALS1 PANK1 PAPSS2 PAQR5 PCLO PDCD1LG2 PDE1C PDE6G PDGFC PEAR1 PFDN1 PGPEP1 PHLDA3 PI4K2B PIGW PIP5K1A PKP2 PKP3 PKP4 PLAUR PLCB2 PLCB4 PLCH2 PLCXD1 PLEKHN1 PLK2 PLXND1 PNPLA4 PODXL PODXL2 POLR1E POLR1F POLR1G POLR3G POP1 PORCN POTEC PPAT PPP2R2B PPP2R3A PRAG1 PRDM8 PREX1 PRKAR2B PRMT6 PRPS1 PRRT3 PRSS23 PRUNE2 PSCA PSD3 PSG1 PSG2 PSG4 PSG5 PSG8 PSMD11 PSMD12 PSTPIP2 PTGES PTN PTPN1 PTPN14 PTPRF PTPRQ PUDP PUM3 PUS1 PVR QSOX1 RAB11FIP1 RAB20 RAB30 RAB3B RADIL RANBP1 RAPGEF3 RASSF7 RBM12 RBM20 RBM24 RBP7 RCAN1 RGMB RGS10 RGS20 RHBDF2 RIN1 RND3 RNF144B RNF150 RNF182 RNLS ROS1 RPL22L1 RPP25 RPS27L RPS6KA1 RRP12 RRP15 RRP7A RRS1 RUNX2 RXFP1 RXYLT1 SACK1G SAMD10 SAMD4A SC5D SCARB1 SCG2 SCHIP1 SCRN1 SDC1 SDR42E1 SELENOI SEMA7A SERP2 SERPINA9 SERPINB7 SERPINE1 SF3B4 SFXN2 SH2B3 SH2D4A SH2D5 SH3BP4 SH3RF1 SH3RF3 SHANK3 SHC3 SIM1 SKP2 SLAMF7 SLC12A4 SLC16A12 SLC16A3 SLC19A1 SLC25A13 SLC2A1 SLC35F2 SLC35G2 SLC38A5 SLC39A8 SLC5A3 SLFN12 SLIT2 SLITRK1 SLX9 SMPD3 SNAPC1 SNX5 SOAT1 SOX13 SOX6 SPAG1 SPATA13 SPIN4 SPRED3 SPRY1 SPRYD7 SPX SRGN SRPX2 SRSF2 SRSF7 SSR3 SSTR2 ST3GAL6 STARD13 STARD3NL STK40 STOM STPG1 STX11 STX3 STXBP2 STXBP6 SULT1A1 SUMO3 SYNE3 SYTL2 TAF7 TBC1D2 TBC1D9 TBX2 TCAF2 TCEAL3 TCF7L1 TFAP4 TFDP1 TFPI TGFA TGFBR2 TGIF2LX THBS1 THEM6 THEMIS THRB TJP2 TLCD4 TLX2 TMEM178B TMEM184A TMEM192 TMEM201 TMEM38B TMEM40 TMEM51 TMSB15B TNC TNFRSF10A TNFRSF10B TNFRSF11A TNFRSF12A TNFRSF21 TNFSF9 TOMM40 TOX TPM3 TPPP3 TPST2 TRABD2A TRAM1L1 TRIM36 TRIM58 TRIM6 TRIM6-TRIM34 TRIM61 TRMT6 TRO TRPC4 TRPC6 TRPV2 TSPAN1 TSPAN10 TTLL7 UAP1 UCK2 ULBP3 UNG URB2 USP51 VCAN VEGFC VEPH1 WDFY2 WDR43 WDR76 WNT3 ZBTB18 ZFP28 ZNF132 ZNF208 ZNF257 ZNF311 ZNF365 ZNF385B ZNF431 ZNF462 ZNF516 ZNF66 ZNF662 ZNF675 ZNF681 ZNF682 ZNF726 ZNF804A ZNF90

Column: media-1.xlsx-S4-Unnamed_5
Genes (22): AMOTL2 ANKRD1 ARHGEF17 ASAP1 AXL CCDC80 CCN1 CCN2 CRIM1 DOCK5 F3 FJX1 FOXF2 GADD45A IGFBP3 LATS2 MYOF NT5E NUAK2 PTPN14 RBMS3 TGFB2

Column: media-1.xlsx-S5-Unnamed_1
Genes (208): AASS ABCA1 ABCA8 ABL2 ACSS3 ACTB ADAMTSL1 ADGRF5 AKAP6 ANKRD33B ANLN ANO2 APCDD1 APOE APOLD1 ARL15 ATAD2 B2M BARD1 BCAS1 BICC1 BRIP1 CAB39L CADPS2 CD74 CEMIP2 CENPK CENPP CEP128 CEP192 CHIC2 CLMN CLSTN2 COL11A1 COL12A1 COL24A1 COL28A1 COL4A3 COL4A4 CREB5 DAAM1 DDX60 DDX60L DIAPH3 DOCK3 DOCK9 DRP2 DTL EEF1A1 EGR1 EIF2AK2 EMP1 EPAS1 EPB41L3 EPB41L4B EPS8 EPSTI1 ERBB4 ESYT2 EYA2 EZH2 FAM13B FANCI FGF1 FHIT FLT1 FMN2 FOS FOSB FTH1 FTL GALNT18 GAS2L3 GLDN GRB10 GRIK3 HELLS HERC6 HIVEP3 HLA-DRA IFI44 IFI44L IFI6 IFIH1 IFIT1 IFIT3 IL16 IL34 INSC INSR IQGAP1 KALRN KIF19 LDB2 LDLRAD3 LDLRAD4 LIMCH1 LMNA LRFN5 LSAMP MAP3K14 MBP MCL1 MECOM MELK MLF1 MLIP MMS22L MPZ MT-ATP6 MT-CO1 MT-CO2 MT-CO3 MT-CYB MT-ND1 MT-ND2 MT-ND3 MT-ND4 MTCP1 MX1 MX2 MYBL1 NAMPT NBEA NEDD4 NFASC NFATC2 NIM1K NKAIN2 NLGN1 NR4A1 NRG1 NRG3 NRP1 NSD2 NTM NTNG1 PAM PAPPA PARP14 PARP8 PBRM1 PDE7B PDGFC PECAM1 PELI2 PFKFB3 PIK3R3 PLCB1 PLEKHA5 PLEKHG1 PLSCR1 PMEPA1 POLA1 POLQ PRIM2 PRIMA1 PRUNE2 PRX PTPRB PTPRG PTPRM RASAL2 RFC3 RFX2 RFX3 RGS7 RIGI RNF213 ROBO1 ROR1 RORA RPL13 RPL13A RPL41 RPLP1 RSAD2 RUNX2 SESN3 SETBP1 SLC1A3 SMC4 SNED1 SNTB1 SORCS3 SP100 SP110 SPARCL1 SSBP2 ST6GALNAC3 STAT1 STAT2 STAT3 SYNE2 TCF4 TMEM132B TMEM178B TMPO TMSB4X TPT1 TRIM22 TRIM9 TSC22D2 VEGFA WARS1 XAF1 ZEB1 ZFYVE16

Column: media-1.xlsx-S7-Table_S6_stRNAish_gene_list
Genes (295): ACKR3 ACTA2 ADGRL3 ADGRL4 AEBP2 AIF1 ANXA1 APOC1 ASCL1 B2M BCAN BGN BMI1 BMPR1B BRAF BRCA1 BRCA2 BST2 BUB1 C1QA C3AR1 CAPS CAV1 CAVIN2 CCDC80 CCL3 CCL4 CCL4L2 CCL5 CCR2 CCR7 CCR8 CCSER1 CD14 CD163 CD19 CD274 CD34 CD3E CD3G CD4 CD52 CD53 CD68 CD74 CD79A CD86 CD8A CD8B CDH5 CDKN1A CDKN2A CENPE CGA CLDN5 CLEC14A COL1A1 COL1A2 COL3A1 CRHR1 CRIPTO CRYAA CRYAB CSF1R CSF2 CST7 CTLA4 CTNNB1 CTSS CXCL13 CXCR2 CXCR4 DCN DLX1 DLX3 DLX5 DNAAF1 DNMT3B DPYD DRD2 EBF1 EED EGFR EMCN ENTPD1 ERBB4 ERG ESM1 EYA1 EZH2 F13A1 FABP7 FCGR1A FCGR3A FGFBP2 FLT1 FN1 FOXC1 FOXE3 FOXH1 FOXP3 FPR2 FPR3 FSHB GATA2 GATA3 GFRA2 GH1 GH2 GHRHR GINS2 GNLY GNRHR GPHN GPM6A GPR183 GRIA4 GRID2 GZMB HCST HESX1 HLA-DRA HMOX1 HOXB2 HSD11B1 ICAM2 IDH1 IFITM1 IFNG IFNGR1 IL10 IL13 IL1R2 IL2RA IL4 IL7R INPP4B ISG15 ITGA4 ITGAE ITGAX ITGB2 ITIH5 ITM2A JARID2 KAT14 KDR KLF4 KLRC2 KRAS LAYN LBR LCN2 LHB LHX2 LHX3 LIN28A LSAMP LY6E LYPD1 LYVE1 LYZ MAF MAP2 MARCKSL1 MARCO MGST1 MIF MKI67 MNDA MRC1 MS4A1 MSR1 MSX1 MTF2 MYC MYOD1 NANOG NCAM1 NEGR1 NEK2 NEUROD1 NF2 NFYA NKG7 NNAT NOS2 NOSTRIN NR5A1 NRAS NRCAM NRG1 P2RY12 PADI1 PAPPA2 PAX2 PAX3 PAX6 PAX8 PC PDCD1 PDE4D PDGFRA PDGFRB PECAM1 PIK3R1 PIMREG PITX1 PITX2 PLP1 PLVAP PMAIP1 PMEL PMP2 PMP22 POMC POU1F1 POU5F1 PPP1R17 PRL PROP1 PROX1 PTCH1 PTEN PTGES2 PTN PTPRC PTPRM PTPRZ1 PTTG1 RAB3B RBBP4 RBBP7 RBFOX3 RFX4 ROBO1 ROBO2 RSPH1 S100A1 S100A11 S100A8 S100A9 S100B S1PR1 SELL SIGLEC1 SIX1 SIX6 SLC22A17 SOX1 SOX10 SOX17 SOX2 SOX3 SOX9 SP1 SPI1 SSTR1 SSTR2 STAT1 SUZ12 SYN1 TAGLN TBX19 TBXT TCF7 TEAD1 TERT TFAP2A TGFB1 TGFBI TGFBR3L THBD TIGIT TIMP1 TLR2 TM4SF1 TNF TNFRSF9 TP53 TPM2 TRHR TRPC3 TSHB TTYH1 TUBA1A TUBB2B TYROBP UNC13C USP8 VEGFA VGF VTN VWF ZFPM2

Column: media-1.xlsx-S7-Unnamed_1
Genes (292): ACKR3 ACTA2 ADGRL3 ADGRL4 AEBP2 AIF1 ANXA1 APOC1 ASCL1 B2M BCAN BGN BMI1 BMPR1B BRAF BRCA1 BRCA2 BST2 BUB1 C1QA C3AR1 CAPS CAV1 CAVIN2 CCDC80 CCL3 CCL4 CCL4L2 CCL5 CCR2 CCR7 CCR8 CCSER1 CD14 CD163 CD19 CD274 CD34 CD3E CD3G CD4 CD52 CD53 CD68 CD74 CD79A CD86 CD8A CD8B CDH5 CDKN1A CDKN2A CENPE CGA CLDN5 CLEC14A COL1A1 COL1A2 COL3A1 CRIPTO CRYAA CRYAB CSF1R CSF2 CST7 CTLA4 CTNNB1 CTSS CXCL13 CXCR2 CXCR4 DCN DLX1 DLX3 DLX5 DNAAF1 DNMT3B DPYD DRD2 EBF1 EED EGFR EMCN ENTPD1 ERBB4 ERG ESM1 EYA1 EZH2 F13A1 FABP7 FCGR1A FCGR3A FGFBP2 FLT1 FN1 FOXC1 FOXE3 FOXH1 FOXP3 FPR2 FPR3 FSHB GATA2 GATA3 GFRA2 GH1 GH2 GHRHR GINS2 GNLY GNRHR GPHN GPM6A GPR183 GRIA4 GRID2 GZMB HCST HESX1 HLA-DRA HMOX1 HOXB2 HSD11B1 ICAM2 IDH1 IFITM1 IFNG IFNGR1 IL10 IL13 IL1R2 IL2RA IL4 IL7R INPP4B ISG15 ITGA4 ITGAE ITGAX ITGB2 ITIH5 ITM2A JARID2 KAT14 KDR KLF4 KLRC2 KRAS LAYN LBR LCN2 LHB LHX2 LHX3 LIN28A LINC02210-CRHR1 LSAMP LY6E LYPD1 LYVE1 LYZ MAF MAP2 MARCKSL1 MARCO MGST1 MIF MKI67 MNDA MRC1 MS4A1 MSR1 MSX1 MTF2 MYC MYOD1 NANOG NCAM1 NEGR1 NEK2 NEUROD1 NF2 NFYA NKG7 NOS2 NOSTRIN NR5A1 NRAS NRCAM NRG1 P2RY12 PADI1 PAPPA2 PAX2 PAX3 PAX6 PAX8 PC PDCD1 PDE4D PDGFRA PDGFRB PECAM1 PIK3R1 PIMREG PITX1 PITX2 PLP1 PLVAP PMAIP1 PMEL PMP2 PMP22 POMC POU1F1 POU5F1 PPP1R17 PRL PROP1 PROX1 PTCH1 PTEN PTGES2 PTN PTPRC PTPRM PTPRZ1 PTTG1 RAB3B RBBP4 RBBP7 RBFOX3 RFX4 ROBO2 RSPH1 S100A1 S100A11 S100A8 S100A9 S100B S1PR1 SELL SIGLEC1 SIX1 SIX6 SLC22A17 SOX1 SOX10 SOX17 SOX2 SOX3 SOX9 SP1 SPI1 SSTR1 SSTR2 SUZ12 SYN1 TAGLN TBX19 TBXT TCF7 TEAD1 TERT TFAP2A TGFB1 TGFBI TGFBR3L THBD TIGIT TIMP1 TLR2 TM4SF1 TNF TNFRSF9 TP53 TPM2 TRHR TRPC3 TSHB TTYH1 TUBA1A TUBB2B TYROBP UNC13C USP8 VEGFA VGF VTN VWF ZFPM2

Column: media-1.xlsx-S8-Unnamed_9; media-1.xlsx-S8-Unnamed_10; media-1.xlsx-S8-Unnamed_12
Genes (166): ADARB1 AHCYL2 AKAP6 AKT3 ALDH1A2 ANKRD13C ANKS1B ANTXR2 AP1S3 CDC42BPA CDH2 CERS6 CMC1 CMSS1 CNKSR2 COL12A1 COL24A1 COL5A2 CRMP1 CSF1 CSF1R CSNK1G3 CUBN CXCL12 CXCR4 DAAM1 DGKI DIAPH2 DLG1 DLG2 DNAJC1 DNAJC6 DNM3 EED EGF EGFR EGR1 EGR2 ELP4 EPHA3 EPHB1 ERBB2 FAM184A FBXL2 FBXL4 FBXL5 FER FGF2 FHOD3 FLI1 FLT1 FOXO1 FRMD5 FRS2 FSD1L FYN GALK2 GALNT18 GATA2 GLIS3 GPATCH2 GPHN GRB14 HGF HYCC1 IL1RAP IL6R INTU IRF8 ITGA1 JAG1 KDR KLF2 KLF4 KLHL13 LANCL2 LIMCH1 LPAR1 LYST MAGI2 MAOB MAP2 MAPK1 MAPK10 MAPK3 MEF2C MITF MPDZ MYC NAV3 NBAS NBEAL1 NCKAP1 NFKB1 NFKB2 NGF NIPAL2 NOTCH1 NOTCH2 NOTCH4 NPAS3 NRG1 OLA1 P3H2 PAX3 PCDH9 PDE5A PDGFB PGAP1 PLSCR4 POU3F1 POU3F2 PPARG PPP2R2A PREP PROS1 PSPC1 RANBP17 RAP1GDS1 RBPJ ROR1 SAMD12 SH3D19 SIPA1L1 SLC13A3 SLC35D4 SLC35F5 SLIT2 SMAD2 SMAD3 SMAD4 SMYD3 SOS1 SOX10 SOX17 SOX18 SP1 SPAG16 SRF STAT1 SUPT3H TANC1 TBC1D32 TC2N TEAD2 TEAD4 TGFBR1 TMEM168 TMEM260 TMTC2 TSPAN5 TWIST1 UBE3A UBR1 ULK4 USP45 VEGFA VEGFC VPS13A VPS13B WDFY3 WDR70 ZC3H12C ZNF138 ZNF248 ZNF75D

Column: media-1.xlsx-S9-Table_S8_TEAD1_ChIP_v_MDS_score_overlap
Genes (30): C2CD3 CHIC2 CHN1 CSTF3 DCAF10 DNAAF11 DNAJB14 ERBIN FAM151B FBXO22 GDAP1 HERC4 ITGB3BP MAP2K4 MAP3K20 MINDY3 MRPL1 NEBL NEK11 PPME1 PTPN12 RGS7 RHOBTB3 SCFD1 TBCK TMEM267 USP53 WWP1 ZDHHC20 ZDHHC21

Column: media-1.xlsx-S9-Unnamed_1
Genes (113): ADARB1 AHCYL2 AKAP6 AKT3 ALDH1A2 ANKRD13C ANKS1B ANTXR2 AP1S3 CDC42BPA CDH2 CERS6 CMC1 CMSS1 CNKSR2 COL12A1 COL24A1 COL5A2 CRMP1 CSNK1G3 CUBN DAAM1 DGKI DIAPH2 DLG1 DLG2 DNAJC1 DNAJC6 DNM3 EED ELP4 EPHA3 EPHB1 FAM184A FBXL2 FBXL4 FBXL5 FGF2 FHOD3 FRMD5 FRS2 FSD1L FYN GALK2 GALNT18 GLIS3 GPATCH2 GPHN GRB14 HYCC1 IL1RAP INTU ITGA1 KLHL13 LANCL2 LIMCH1 LPAR1 LYST MAGI2 MAOB MAP2 MAPK10 MPDZ NAV3 NBAS NBEAL1 NCKAP1 NIPAL2 NPAS3 NRG1 OLA1 P3H2 PCDH9 PDE5A PGAP1 PLSCR4 PPP2R2A PREP PROS1 PSPC1 RANBP17 RAP1GDS1 ROR1 SAMD12 SH3D19 SIPA1L1 SLC13A3 SLC35D4 SLC35F5 SLIT2 SMYD3 SOS1 SPAG16 SUPT3H TANC1 TBC1D32 TC2N TMEM168 TMEM260 TMTC2 TSPAN5 UBE3A UBR1 ULK4 USP45 VPS13A VPS13B WDFY3 WDR70 ZC3H12C ZNF138 ZNF248 ZNF75D

Column: media-1.xlsx-S9-Unnamed_2
Genes (54): CSF1 CSF1R CXCL12 CXCR4 EGF EGFR EGR1 EGR2 ERBB2 FER FLI1 FLT1 FLT3 FOXO1 GATA2 HGF IL6R IRF8 JAG1 KDR KLF2 KLF4 MAPK1 MAPK3 MEF2C MITF MYC NFKB1 NFKB2 NGF NOTCH1 NOTCH2 NOTCH4 PAX3 PDGFB POU3F1 POU3F2 PPARG RBPJ SMAD2 SMAD3 SMAD4 SOX10 SOX17 SOX18 SP1 SRF STAT1 TEAD2 TEAD4 TGFBR1 TWIST1 VEGFA VEGFC
